Paper: PMC5371188
Gene lists read by software from the paper's tables and supplementary files (Rummagene). Names were converted to human gene symbols, whatever the organism studied; row order is not kept.

Column: 12864_2017_3636_MOESM9_ESM.xlsx-Table_S9-Table_S9_Detailed_information_on_the_significant_SNPs_identified_in_previous_GWAS_that_are_near_to_the_10_candidate_genes_identified_in_this_study
Caption: of prolactin (PRL) [88]. PRL is essential for mammary gland involution and lactation [88, 8**9**]  Detailed information on the significant SNPs identified in previous GWAS that are near to the 10 candidate genes identified in this study. (XLSX 17 kb)
Genes (10): ART3, FOXO3, GALNT16, GALNT18, IGF2, INS, SCD5, SNCA, TH, WNT7A

Column: 12864_2017_3636_MOESM4_ESM.xlsx-Table_S4-Unnamed_7
Caption: a total of 235 genes were identified, including 218 protein-coding genes, 5 miRNA genes, **4**  The detailed features of genes completely or partial overlapped with differential CNVRs. (XLSX 28 kb)
Genes (92): AGAP1, AKNA, AMZ1, ART3, ASCC3, ASCL2, ASPNAT, ATP13A2, BCL11B, BRAT1, C14orf180, CCDC91, CDC42EP5, CDIN1, COL27A1, COL5A1, CRB1, CROCC, CSMD3, DDX53, DEPDC5, DMBT1, EGFL6, FBL, FBXW2, FGF3, FOCAD, FOXO3, GAL3ST4, GALNT16, GALNT18, GAS1, GML, GNA12, GPC2, GPR143, GRIFIN, GRIK2, HAUS3, HDLBP, IGF2, INS, IQCE, KLF10, KLHL14, LENG8, LENG9, LFNG, MAF, MANEA, MED23, MFAP2, MIS18BP1, NCOR2, NEB, NEK10, OR5J2, PGR, POLN, PRAME, RHOBTB2, RIMS1, RNF13, RUNX2, SBF2, SCD5, SDHB, SH2B2, SHH, SHISA9, SLC25A40, SLC9A9, SNCA, SPINK4, STAG3, TCEAL8, TH, TMEM158, TMEM179, TNFRSF10D, TNFSF12, TRAPPC11, TRIM45, TSPAN12, TSPAN32, TTYH1, TTYH3, USP53, WNT7A, YY2, ZNF761, ZNF865

Column: 12864_2017_3636_MOESM7_ESM.xlsx-Table_S7-Unnamed_6
Caption: http://www.animalgenome.org/cattle/ in order to further study the potential genetic effects of these CNVRs. Finally, **7**  QTLs covered by differential CNVRs. (XLSX 18 kb)
Genes (8): CFH, CTNNA2, DDX10, SHISA9, SNCA, TNFSF12, TRAPPC11, TRIM45
